Paper: PMC9269318
Gene lists read by software from the paper's tables and supplementary files (Rummagene). Names were converted to human gene symbols, whatever the organism studied; row order is not kept.

Column: sensors-22-04841.nxml--Sensor_Technology
Genes (6): FUS LIAS MOS QPCT SGPL1 TH
